Paper: PMC6859476
Gene lists read by software from the paper's tables and supplementary files (Rummagene). Names were converted to human gene symbols, whatever the organism studied; row order is not kept.

Column: main.nxml--Gene_Name
Caption: prepared using the QuantiTect Reverse Transcription Kit (Qiagen). TaqMan Gene Expression Assays (Life Technologies) (**Supplementary Table E3**)  qPCR primer/probe setsCDX2FGF4GAPDHGATA6GSCNANOGOCT4PAX6PRDM14SOX1SOX17SOX2STELLAT
Genes (14): CDX2 DPPA3 FGF4 GAPDH GATA6 GSC NANOG PAX6 POU5F1 PRDM14 SOX1 SOX17 SOX2 TBXT

Column: mmc2.xls-Table_S5-Unnamed_0; mmc2.xls-Table_S5-id
Genes (214): ABCC4 ACSS1 AFAP1 AHRR AKR1C1 ALDH1A1 ANK1 ANO6 APOBEC3C ARHGAP18 ARHGAP6 ASS1 BCL2 BIN2 BLVRB C11orf21 C1QTNF4 C3orf52 C4B CAMK1 CARMIL1 CAVIN2 CD200 CD226 CD3D CD44 CD52 CD55 CD84 CDH6 CDKN2D CLC CLEC1B CMTM5 COL24A1 CPAMD8 CPEB4 CPNE5 CR1L CSF3R CYP1B1 CYTH4 CYTIP DAAM1 DAPP1 DDIT4 DGKI DMTN DNAAF3 DNAJC6 DOK2 DUSP6 EGF EHD3 EMP3 ENTREP1 EPHA7 EPHX2 EXOC3L4 F13A1 FAXDC2 FCER1G FCGR2A FCGRT FERMT3 FGF23 FLRT2 FLT1 FOLR1 FOXN2 GABRE GALNT18 GAS7 GASK1B GATA1 GCKR GCNT1 GGT5 GJA4 GNAZ GP1BA GP5 GP9 GSAP GSTA1 GUCY1B1 GYPB HBA1 HBD HBG2 HEMGN HIPK2 HNMT HOPX HS3ST3B1 HVCN1 ID1 IFI16 ITGA2B ITGB3 JAML JUN KALRN KCNAB2 KCNJ11 KCNK1 KCTD12 KEL LASP1NB LAT2 LCN2 LDLRAD4 LGALSL LHFPL2 LIMS1 LMNA LPL LTBP1 LURAP1L LY6G6F LY6G6F-LY6G6D MED12L MFAP3L MFSD2B MMP9 MPIG6B MPO MPP7 MPZL2 MYCN MYCT1 MYLK MYO18A MYO18B NCF4 OAS1 PDE4B PDE5A PDGFB PF4V1 PIK3C2B PIK3CB PKHD1L1 PLCG2 PLEK PLPP3 PPBP PRAM1 PRKAR2B PSTPIP1 RAB27B RAB7B RBPMS2 RFLNB RGS1 RGS6 RHEX RIPOR3 RNASE1 RTN1 RUNX3 RXFP1 S100A6 S100A9 S100B S100P SCGN SCN4B SELP SERPINF1 SETBP1 SIPA1L2 SLC17A9 SLC2A14 SLC2A3 SLC35D3 SLC37A1 SLC40A1 SLC48A1 SLC6A2 SLC9A9 SLCO1C1 SNCAIP SOX7 SPDYC SPINK2 SPX SRC SRGN STX11 STX1A SYT4 TBX18 TC2N TFR2 THBD THBS1 TIMP3 TMEM40 TNNI1 TNNT1 TNS3 TRAF3IP3 TREML1 TRPC6 TSPAN2 TSPAN33 TUBAL3 TUBB1 VANGL2 VCAN VCL WDFY4 WNT11

Column: mmc2.xls-Table_S5-symbol
Genes (213): ABCC4 ACSS1 AFAP1 AHRR AKR1C1 ALDH1A1 ANK1 ANO6 APOBEC3C ARHGAP18 ARHGAP6 ASS1 BCL2 BIN2 BLVRB C11orf21 C1QTNF4 C3orf52 C4B CAMK1 CARMIL1 CAVIN2 CD200 CD226 CD3D CD44 CD52 CD55 CD84 CDH6 CDKN2D CLC CLEC1B CMTM5 COL24A1 CPAMD8 CPEB4 CPNE5 CR1L CSF3R CYP1B1 CYTH4 CYTIP DAAM1 DAPP1 DDIT4 DGKI DMTN DNAAF3 DNAJC6 DOK2 DUSP6 EGF EHD3 EMP3 ENTREP1 EPHA7 EPHX2 EXOC3L4 F13A1 FAXDC2 FCER1G FCGR2A FCGRT FERMT3 FGF23 FLRT2 FLT1 FOLR1 FOXN2 GABRE GALNT18 GAS7 GASK1B GATA1 GCKR GCNT1 GGT5 GJA4 GNAZ GP1BA GP5 GP9 GSAP GSTA1 GUCY1B1 GYPB HBA1 HBD HBG2 HEMGN HIPK2 HNMT HOPX HS3ST3B1 HVCN1 ID1 IFI16 ITGA2B ITGB3 JAML JUN KALRN KCNAB2 KCNJ11 KCNK1 KCTD12 KEL LASP1NB LAT2 LCN2 LDLRAD4 LGALSL LHFPL2 LIMS1 LMNA LPL LTBP1 LURAP1L LY6G6F MED12L MFAP3L MFSD2B MMP9 MPIG6B MPO MPP7 MPZL2 MYCN MYCT1 MYLK MYO18A MYO18B NCF4 OAS1 PDE4B PDE5A PDGFB PF4V1 PIK3C2B PIK3CB PKHD1L1 PLCG2 PLEK PLPP3 PPBP PRAM1 PRKAR2B PSTPIP1 RAB27B RAB7B RBPMS2 RFLNB RGS1 RGS6 RHEX RIPOR3 RNASE1 RTN1 RUNX3 RXFP1 S100A6 S100A9 S100B S100P SCGN SCN4B SELP SERPINF1 SETBP1 SIPA1L2 SLC17A9 SLC2A14 SLC2A3 SLC35D3 SLC37A1 SLC40A1 SLC48A1 SLC6A2 SLC9A9 SLCO1C1 SNCAIP SOX7 SPDYC SPINK2 SPX SRC SRGN STX11 STX1A SYT4 TBX18 TC2N TFR2 THBD THBS1 TIMP3 TMEM40 TNNI1 TNNT1 TNS3 TRAF3IP3 TREML1 TRPC6 TSPAN2 TSPAN33 TUBAL3 TUBB1 VANGL2 VCAN VCL WDFY4 WNT11
